Paper: PMC3039654 (part 1 of 2)
Gene lists read by software from the paper's tables and supplementary files (Rummagene). Names were converted to human gene symbols, whatever the organism studied; row order is not kept.

Column: pone.0016819.s003.xls-Table_S1-Unnamed_1
Caption: regulated (p-value<0.05). The lists of the unique genes for each mutant are presented in **table S1**  Genes uniquely upregulated in infected cDC after infection with NYVAC-C-KC.(XLS)  Click here for additional data file
Genes (135): WDHD1, DMD, SUCLG2, FAM221A, ISG20, CELF2, EIF4A3, MIPEP, CDC42EP2, LENG8, CSE1L, UBASH3B, HYAL3, CD53, KLF10, CDKN2B, ZBTB10, OR4S1, MB, UBA6, MFN2, ST7L, GSTM4, IFT56, LGALSL, MEX3B, DEGS1, RITA1, ANKRD49, MSN, CALHM1, NTPCR, SCRN2, SLC13A3, SPATA32, JADE1, ABCC5, EPS8L1, EXO1, SIK2, TRIM34, AMPD3, SLC6A6, OR14A16, MRPL43, SYF2, FRMD4A, PIKFYVE, PARM1, THUMPD3, ZBTB7A, ERP27, NKX3-1, AADACL4, DENND4C, SLIT2, ECH1, GOT1, LIN37, SMIM19, RBPMS, RAB1B, TRRAP, MAFA, SLC7A11, CAMTA1, RPF2, DPP9, GNG12, ADRA2A, ZSCAN31, CCDC85B, CCDC184, NKIRAS2, CANT1, SHISA4, CLP1, SEC24B, COX11, MLF2, EP400, RPH3A, TNS3, KDM2B, RPL28, RNH1, GTF2E1, ANKRD13D, CEACAM4, TRMT2A, B4GALT7, NUP205, CFH, TNFAIP1, PEX19, DISC1, FANCD2, SOX10, PTPA, SLC2A5, ECHDC2, GAD1, MSRB3, GBGT1, AP2S1, MDH1, TFIP11, CCL24, ZNF875, TOB1, NEBL, MAD2L2, LPP, CSTA, SUN3, CD1C, SPPL2B, INSR, CHST11, ZNF268, HIGD1B, SEZ6, THAP12, KLF11, ZNF613, MC1R, FAM124A, CEPT1, SNX5, POGLUT3, PTGS1, MAT2B, NDC80, UPK1A, FBXO7

Column: pone.0016819.s003.xls-Table_S1-Unnamed_3
Genes (132): PLK3, IGSF1, ZNF263, ATP8A2, C4BPB, MUC21, SLC7A10, NAV1, AP2M1, SMARCC1, TGFB3, JMJD4, MAX, TLR9, SLC8A1, SEH1L, SEMA4A, BAALC, HP1BP3, PLA2G2E, DAPK1, C1QTNF9, ANXA7, EXOG, CTSC, OR14I1, CLCN1, MAGED2, PDK4, SPIN4, CHM, ZNF773, RAB18, OAZ3, NUP153, TMEM53, RBPJ, TCTA, RAPGEF1, PALLD, FBXL12, SLC16A2, SEC24C, UBE2A, GYPC, SOX13, PTDSS1, GDPD5, RHOH, ASAP3, ZSCAN32, UNC5C, OR2AK2, CCNK, SCFD2, RMP64, FHDC1, KLF1, LEKR1, GPR34, PIK3C3, PGBD2, CREG1, OGG1, TIGD3, G6PD, ILKAP, IDH3G, UST, TMEM44, ADAM11, PXN, ELP2, PLA2G6, COL8A1, CEP89, PEX16, PIGS, TCF7, OIT3, JKAMP, LONRF1, C19orf12, TM7SF2, SERPINB1, SOX30, CMTM7, SYNJ1, HMBS, MCM2, OPCML, PLGRKT, SLC25A27, CYBB, SLC8A2, DDA1, TMEM135, PSMD1, POPDC1, B3GNT2, SORT1, CACYBP, TFPI, CSRNP1, CMTM8, NBAS, STK4, MRPL33, LRRFIP2, FKBP1A, LYRM2, ARF3, C1QTNF6, HEXIM1, MSMO1, CLBA1, VCF2, F5, GPR35, SPR, ARCN1, ZNF57, SLC49A3, JAKMIP2, RASSF4, MINAR1, ASCC1, EAF1, CDCA5, NSF, CERT1, FXR1

Column: pone.0016819.s003.xls-Table_S1-Unnamed_5
Genes (135): NR2C1, CRNN, SUMO3, SRC, INTS12, VMA22, SNX33, ST3GAL5, BBC3, USH1G, MGAM, CSNK2A2, VAMP3, RPL10L, ATOH1, EIF4A1, SCAMP1, FMO2, CD1A, SOWAHC, HNMT, VPS16, COL12A1, IER5, USP10, ATG2B, RNLS, RFX1, MOB3A, CHST10, H3C3, KTN1, KCTD14, RUFY3, MTRR, SLC35B1, PMEPA1, KDM3A, FBXO44, PRDM7, SLC26A11, STAMBP, TXNRD1, RAB33A, CDA, TATDN2, LIPA, CLNS1A, ORAI3, CASP3, ZNF532, SDCCAG8, TIMM29, OGDH, PARN, GJB4, FAM20C, RFT1, TRAF5, DLGAP2, CFI, COPZ1, FBXO16, SLTM, NECTIN2, ASXL1, ID4, ZNF585A, MRPS18A, S100A3, BSDC1, WDR36, RAB14, MEA1, PFDN1, GALR2, MAPDA, CTSA, ATPAF2, PSMD9, WASHC2C, KIF2A, SMG9, LYPD3, CDC34, PSTK, PKHD1L1, GOLGA2, TPM1, CLEC4F, AZI2, FGFR3, PMPCB, BCL6, CD1B, FBXL17, DPF2, ARSB, RNGTT, HACL1, RBPJ, C19orf73, ZNF274, RAPSN, TPD52L3, GMPR, ZIK1, DDX3Y, DCHS1, PITPNA, ZNF420, PKHD1, MT1G, TRNAU1AP, CHODL, SYNGR1, DBT, ARHGAP42, CALD1, RNASE2, CMTM7, ZNF763, MTIF3, SERPINB8, KRT37, TMEM143, CCR7, TSPYL5, CLDN23, MBOAT7, ACP4, NAPA, MDM2, CLSTN2, DAZAP2

Column: pone.0016819.s003.xls-Table_S1-Unnamed_7
Genes (135): HLA-DPA1, RCC1L, ZCWPW1, NECAB3, ADAM7, TRA2B, UCK2, SCD5, ANAPC10, TNFSF8, NETO2, RAMP1, ABCF1, MIDEAS, PPT2, ACTL6A, CABLES2, C1orf52, VN1R5, TMPRSS9, HAUS4, HEMK2, OSBPL6, MRAS, MKNK1, LONP1, SH3BGRL2, NUP58, TMEM259, UQCR11, ACSM2B, ARL4A, TSC1, PIGL, TEX13A, EMC9, GRB2, GSK3A, CCDC7, HS3ST3B1, POGK, XPNPEP2, CENPP, NPTN, GOLGB1, DMAC1, OLFM1, ARL2BP, GTPBP4, THAP7, BRD2, TBC1D17, STMN1, HAUS1, TSPAN1, GPR27, KYAT1, DGUOK, HNRNPA0, LCTL, DCN, KATNIP, APH1B, IFNA10, CD5, BCOR, MTFR1, HSPBP1, LYRM1, TRIM9, ZCCHC7, CDIPT, RRM1, EVA1B, ABCB4, BAIAP2L2, TMPRSS3, REN, SLC39A11, TTI1, KLHL3, TOR3A, APOL3, ALDOC, SFPQ, VMA12, SFMBT1, SESN2, RAPGEFL1, SLC12A6, UAP1, ELMOD2, LRRC45, ESRRA, MAN2B2, GPRASP2, DHRS12, PADI2, TLR2, RBM10, NRROS, PORCN, SSH3, DCP1B, MRPL35, UFSP1, P4HA1, ERG, STEAP4, IRF3, CST1, ARHGAP31, MTNAP1, EFHD2, PWP1, PSMB5, TIPE2, KRTAP5-11, GNPTG, LIMS2, GIMAP6, CTSK, MRPL45, GTF2F2, TRIM46, CSTF1, VIRMA, NXT1, ALK, CDCA4, BBS4, EXOC4, HHEX, SETD3, RTN1

Column: pone.0016819.s003.xls-Table_S1-Unnamed_9
Genes (134): NAXD, ATF7IP2, TXNDC12, PAPOLG, TSPAN3, GNG4, DIP2A, CD300LB, RALBP1, RNF214, OR51B6, NIPSNAP1, KRTAP19-6, ASTE1, NCBP1, TRIB3, TRIM43, SELENOS, SYN2, FKBP5, GLI4, FSAF1, HMOX1, FCRL3, SPINDOC, RIOK1, TBCEL, ARPC2, PDE4B, LILRB3, SLC38A7, EBF1, CLEC2B, CCDC51, SLC35A2, SNRPA, C1orf74, TOR1A, ARHGAP18, CCDC9B, NAA38, JADE3, N4BP2L2, SACK1D, HIGD2A, MIER3, CLDN12, CD36, NRG3, SMPD4, PHC1, CHERP, GPC4, WNT7A, RSPH3, C2CD2L, TUBGCP5, RBFOX1, TANGO2, ARHGEF7, STARD5, PLEKHH3, EDA, HTRA2, F8A1, CEP63, ZNF609, ZIC5, GUCA1C, WDR64, ASB2, ENC1, PSMD3, GDF5, POLR3C, PPP2R1B, CAVIN3, DSCC1, CLEC5A, ZNF503, GOT2, CEBPE, FIGLA, RAB19, OR4P4, ABCF2, EID1, STX19, DOHH, SUPT16H, ZNF496, PPP1R3D, AHI1, ARHGAP20, KLC2, SLITRK5, OSBPL8, FAM89B, PKNOX1, TMEM86A, CDK6, RHOA, LTBP3, DNAJA4, HCN3, RARA, CSNK1A1, SPEN, RILP, TMEM158, LYSMD1, COL17A1, TUBB3, STRIP1, GOLGA7, MAP4, MMS22L, TXNL4A, BBLN, ZNF711, PRKRIP1, HCK, MRPS24, ZNF79, TMSB15B, APBB1IP, IDH3G, EED, MNMIP1, CCDC22, ING3, IL1RN, CALN1, PHIP

Column: pone.0016819.s003.xls-Table_S1-Unnamed_11
Genes (33): STRBP, DDX54, RASSF1, ARHGAP45, AEN, SSMEM1, PRDX5, SNX6, CYP26B1, FSCN1, PPP2R1A, LBR, GOSR2, TCFL5, C4orf33, MARCKS, ASB6, OR52D1, CALML4, GAD1, WASF3, PRRX1, TM4SF19, KCTD21, APOF, API5, SKA2, PLEKHH2, ZNF789, RHBDF1, LDHA, CSRP1, ARPC2

Column: pone.0016819.s004.xls-Table_S2-Unnamed_1
Caption: The lists of the unique genes for each mutant are presented in table S1, **S2**  Genes uniquely upregulated in infected cDC after infection with NYVAC-C-KC-ΔB19R.(XLS)  Click here for additional data file
Genes (184): SART1, ACP1, ADAMTS15, HMGCR, DNM3, MPV17L, NLRP7, SH2B2, NUCB2, PPFIBP2, CSRP2, APEX1, RING1, KDM4C, ADNP, TMEM14B, UQCRC1, ARHGAP25, TNKS, GPR160, CD109, CRTAP, PMP22, SUPT20H, SIRT6, CASZ1, RASSF5, ZNF580, SEMA3G, IFT81, ABHD5, TRAPPC11, TIMCC, PNPLA7, SARNP, GSDMD, IL21R, ATIC, FANCC, PLAU, WASL, RPN1, RAB24, USP1, CSF2, COP1, GABRB3, SORCS1, PLEKHG2, GPR119, CLYBL, S100A13, SLC2A9, PSMB10, CPAP, CAMKV, SERINC3, BACE2, TCTN1, CASP6, OTOF, RPS6KA5, ANKRD12, MVB12B, OR6Y1, NAMPT, ST3GAL1, UBE2L3, PTPA, IFT88, HLA-G, DYNC2I2, UNC119, TSTD2, FPGS, TMEM71, RHBDL1, RAB31, SPRTN, ACOT9, SH2D3C, DTNA, ZNF615, AK2, MYH11, ARPP21, DCLRE1C, CKB, NFKBIB, WDR33, ZNF404, GRIK5, DDX56, POLR2K, KPNA4, ATP1B3, BATF, SLC1A4, ADARB1, RALB, HILPDA, LMF1, NPTX2, RFC5, ZSCAN9, HOMER2, COPB2, GBA2, ODF2, SMIM3, NUP160, COX6C, RAB9B, SSUH2, PI4KB, NEK6, ZNF704, SLCO3A1, TMEM51, GART, DCUN1D3, FYN, HTRA1, CNNM2, PRR22, OLAH, TADA2A, ACTR5, PLAAT3, LAMTOR3, JAK2, MAU2, SNAP29, LRRC47, RP2, CAMK2D, TMEM101, NHERF1, ANKRD16, DESI2, ACOX2, AURKB, KIDINS220, KIF13B, SVIL, EFR3A, MTM1, PAFAH2, MAOA, CELF1, TMEM138, HERC4, AARS2, PES1, WDR91, SNX11, CFAP61, C19orf12, PPT1, GDNF, H2AC13, LTC4S, SQOR, PDPK1, FCHO2, P2RY6, STOML2, TRIM14, PCMT1, SDHB, ZNF286A, MBP, GPR87, HNRNPF, CDCA4, ZNF462, FKBP2, FAM193A, RAB4A, PRPF38A, MITD1, VPS33A, CTRL, ZFP36L1

Column: pone.0016819.s004.xls-Table_S2-Unnamed_3
Genes (182): CD2, NDUFAF3, DHX32, TUSC1, NEIL2, FAM217B, VCAN, NECTIN1, FAAP100, JMJD8, QTGAL, ZNF608, PCCA, SCYL2, GNAI3, DOT1L, NDEL1, CD244, DICER1, VARS1, CFAP46, MB21D2, FAM167A, CFAP57, ARID5B, PLEKHF1, APOBR, KIAA1586, IL4R, FAHD1, DNPEP, ITGB1, SF3A1, PLCB1, S100A4, ACYP1, ANAPC5, SLX4IP, GATAD1, POMGNT1, PDXDC1, MSRB1, ATP6V0A2, KLHL36, TENT5C, PXDC1, ZNF48, HSF4, CAPN3, FZD3, VAV1, RHBDF2, ZNF654, NAT10, NME1, NUDT3, METRN, GEMIN6, CYB5D2, LAMB3, CARD11, PANK2, KLHL5, SLAMF7, OLFM1, SF3A3, KRT75, EXOSC2, MRTO4, HAVCR2, BLMH, MRPS28, RNF13, PKIG, PDCD2L, SPTA1, VAMP7, MZT2B, RB1, BRMS1, TAMALIN, AAR2, HMBS, TMEM31, TRNP1, TRAF3IP2, CA8, CLK4, CLTB, BPNT2, CYP2S1, ROR2, NFX1, PITRM1, PIAS2, TNIP3, LATS2, CLEC18B, ARF4, ZNF649, IL12RB1, HSD17B8, MYOM3, CAPN2, RHBG, CDH7, CYP7B1, LETM1, TBC1D10A, OLR1, BOP1, TAF2, SCML2, MAP4K2, POP5, MTERF4, MT1A, BUB3, ADSS1, CCNT2, MTRR, ARNT2, PQBP1, LIX1, FAM186B, VWA8, KCNJ14, PLEKHO2, NCOA6, OR6V1, IVNS1ABP, NLRP3, FNTA, ZCCHC9, SNX27, SNCA, ITSN1, NHLRC2, SDF2, TGM5, CDK5RAP1, NFIX, KMT5B, MBD3, RNF217, LRR1, STK24, GJD3, ZNF26, ENDOG, KRT10, FOXR2, PTPN9, NHEJ1, CLEC1A, OR2H1, P2RY2, SMYD2, NCCRP1, PMS1, RPAP1, SKI, CD86, PGLYRP1, TXNDC16, HAVCR1, CMC1, GPR55, SGK1, SEPHS2, TBX3, SNU13, POLA2, WDR20, VASH2, NOP9, CGAS, LAGE3, DSE, FCGRT, HOXD13, PDZD8

Column: pone.0016819.s004.xls-Table_S2-Unnamed_5
Genes (186): GGCX, CDK5RAP2, SPAG8, SCAMP5, RB1CC1, GPR3, ATF2, IREB2, RASA1, DOCK5, NDC1, DMD, OPA1, GNB1L, BCL7B, OXR1, EP300, STXBP3, FILIP1L, CORO1C, AK9, HERC3, RABEPK, CIROZ, RMDN3, FBH1, TIMD4, USP34, TTI2, UGCG, JARID2, ANKRD40, ADA2, CHMP1B, RIMS3, NUP88, UBE2H, NCR2, RAB11FIP5, NSUN5, PILRA, CTSS, TTC27, HNRNPM, MGAT1, USP30, BCL9L, RGS3, C1orf162, PSMA5, CAMKMT, CSF1, TBK1, ADAD2, SLC5A6, ADGRE3, SCO1, HLA-DPB1, SLC7A9, FOXO1, NECTIN1, CD33, BCAR3, NECAP1, ACACB, TP53RK, H2BC26, DENND1B, RO60, ALOX15B, GRAMD1A, TEAD1, TSEN2, ZMYND11, CHMP6, PCBP4, TUBD1, COMMD1, MDN1, TRIM2, FEZF2, UROD, SOS2, H1-3, IRF4, OPLAH, MTMR3, NRIP3, KRAS, TTC39C, NUP62, BMP6, UCP3, SERPINI2, TSLIG3A, BNIP1, MPP1, LIAS, DENND1A, UBXN8, PLPBP, COL7A1, ERO1A, CENPL, ANXA5, RAB3GAP1, HMBS, FITM1, HS2ST1, KYNU, KCNMA1, CIAPIN1, NEK8, LYRM4, VPS35, OXER1, NOD2, EDARADD, RALA, ACAA1, ZKSCAN7, PLXNA4, ZNF250, TRAFD1, SLAIN1, LILRB5, COPS6, ALKBH1, DERL2, TPCN1, UVRAG, COASY, DOP1A, UCHL1, MEP1B, LMBR1, COPS5, RPS6KA4, ADRM1, FPGT, ZNF761, TM6SF1, SFI1, MED28, ADGRF3, PDXP, DTNA, EBAG9, RCOR1, IDS, WDR45, GTF2B, PTPDC1, UBR7, ANKRD45, PLEKHG4, TRIM23, ZNF526, FBXO15, HPCAL4, MINDY3, GRWD1, CLEC17A, RFX7, RBM4B, UBE2V1, IKBKE, IZUMO4, BMP4, METTL2A, GGNBP2, RHOBTB3, MEF2C, TECTA, ARHGAP30, GSPT2, SLC16A5, CYB5R1, NFE2L1, TFEB, BRD1, PURB, COMT, CHD3, PPP2R3B, SH3PXD2A

Column: pone.0016819.s004.xls-Table_S2-Unnamed_7
Genes (185): INTS9, MIEF1, EIF5A, BLOC1S5, MAGED1, DDAH2, MTMR11, BCORL1, GUCY1B1, RASGRP1, DIRAS1, HTR6, VCPKMT, ASGR1, GPNMB, MVP, MRPL34, GDAP2, PSMC5, PRRT3, STX12, BRI3, KIF1C, PSMD11, BCL2L11, ST6GALNAC5, NLRC4, PTPN9, AMZ2, AKIP1, MIB1, ADAMTSL5, HLA-E, SLC22A13, STK33, OTUB2, TCL1A, GAS6, ZNF626, SUPT4H1, SNRPD3, IGFLR1, HNRNPLL, EBNA1BP2, PSME2, AIF1, EIF4EBP1, MXRA5, EFCAB12, SPART, VPS4B, IL20RB, RRP1, IMMT, SLC44A2, ZFC3H1, SNRPB2, DEDD2, OR11L1, CDKN2AIP, TANC1, FER, DUSP1, RNF114, MRPL17, POLR3B, MMP14, STRN3, KCNK5, GLIPR1, POLR3H, NKX2-3, THAP11, PPP2R5D, AHNAK, SH3BP2, SRD5A1, ZZEF1, MPZL3, SNCA, NDP, ADSL, METTL13, DDX3X, ARFGEF2, PUM1, NCOA2, RNF126, TMSB4Y, ANKFY1, TAX1BP1, HUWE1, ADPRHL1, LARP4B, MAP3K20, CCL19, LSP1, MMP3, TMEM167B, SEC22A, STAG2, YEATS4, WIPI1, TLCD1, SNAP47, DOCK2, ELOVL1, FGFR1, MAN1B1, JADE2, POLD4, CCM2, ADAM28, TUBB4B, HEBP1, SLC16A10, RGS6, PTP4A3, ZNF410, NPAS2, GMPPA, LAPTM5, GAS2L1, NPFFR1, VASH1, CISD2, USB1, UBOX5, GLIPR1L2, TM4SF1, CDK17, PIGP, UBE2G2, RNF113A, PRKAA1, ARHGEF6, RBBP7, SLC2A6, GBE1, GPR84, AMZ1, EDRF1, RLIG1, BRF1, TAP2, SYMPK, ELK4, ZFAND5, SLAMF1, CAPZA2, ORMDL2, ACRBP, TIGAR, DOCK11, SNX13, BCL2A1, ARL2, PIGX, RBBP9, HDAC6, ZFP37, BLVRB, SOX11, E2F5, TMEM165, DNAJC9, VRK3, RBM5, PIK3CD, SMG1, NGB, HLTF, EMP1, KAT7, REPS2, MTHFS, HERC1, PSMC2, CYRIA, RAB22A, POU2F1, ZNF264, ZBTB40, PAIP2, KCMF1

Column: pone.0016819.s004.xls-Table_S2-Unnamed_9
Genes (48): DRG2, MRPS2, PHLPP1, TPK1, TTF2, S100A13, NDUFB5, TRPS1, SERTAD3, ZNF132, TCF4, LMLN, SHTN1, LTV1, ZNF200, SLC28A1, CRIPT, UBL3, VPS13C, MYO5C, EPGN, ACER3, DDR1, DORIP1, RAP1A, CREBBP, IL1R1, PRMT5, LCAT, LY86, RPS6KA3, CYC1, SCIN, BMP2K, SCARB2, EHMT1, RASAL2, ZNF25, RCL1, SERINC3, PLCG2, B4GALNT1, GIGYF1, RPL8, MYBBP1A, AMER2, GNG2, OXSR1

Column: pone.0016819.s007.xls-Table_S5-Unnamed_1
Caption: each mutant are presented in table S1, S2 and S3 for cDCs and S4, **S5**  Genes uniquely upregulated in infected pDC after infection with NYVAC-C-KC-ΔB19R.(XLS)  Click here for additional data file
Genes (137): RPAP2, DRC10, WDR55, UBASH3B, ZNF613, PIGO, IL4I1, RASA3, OPCML, ZNF32, HLTF, FLYWCH1, NREP, NSMF, SLC47A1, CPLANE2, MRPL13, PPP1R21, RSF1, TRIM6, PHC2, SSH2, PNLDC1, GRHPR, DNAAF10, CASP8, CDKN2B, NUP214, H2BC5, MITD1, SPCS1, SULT6B1, IGFBP6, CD82, MVB12B, FANCF, ELMOD3, ZCRB1, TMT1A, IFT81, WHR1, SREBF1, ACP1, FUNDC2, CENPU, DMTN, MAGED2, RECQL5, ECHDC2, MSL3, ANK2, LHFPL3, CYBB, CD247, ZNF268, UBA1, MTURN, NUP160, SIAH1, PHLDA2, NLRP7, MRPS10, FSD1L, KPNA4, ADCK2, ELAPOR2, ECE1, TSGA10, PTPRC, SLC49A3, PI4KB, MMRN1, MYCBP, ARF1, SOCS6, GSTM1, POLR3F, CUL3, CLC, ARB2A, WNT2B, MYLK4, DNAJC7, IFTAP, FRMD4A, CCDC85B, AMPD3, NFIC, SIRT5, PTPN1, MRE11, TRPM4, ICE2, RANGAP1, ATP2B4, KIF7, PROZ, CHUK, KLF15, RET, PTPRS, GSG1L, NKG7, ZP3, CDH11, WWP2, ISM2, EDN1, ANKRD12, NSUN6, B3GALT1, SPON2, ARID1B, PLPP2, DMD, PNPLA7, DPYSL2, THRAP3, HSD17B4, ZSCAN18, EVI2A, TFRC, TRIM35, MDH1, ZNF502, MTHFD2, EFEMP2, ATP6V1G2, BMP3, FYTTD1, P2RY13, PCED1A, TRAPPC2, TMEM129, PIGY, IRX4, PHF14

Column: pone.0016819.s007.xls-Table_S5-Unnamed_3
Caption: each mutant are presented in table S1, S2 and S3 for cDCs and S4, **S5**  Genes uniquely upregulated in infected pDC after infection with NYVAC-C-KC-ΔB19R.(XLS)  Click here for additional data file
Genes (131): RTP5, CST9, KIF2C, TRMT2A, ATP2A3, SLC16A2, ZNF552, RNF41, MRPL43, FBXO9, CHMP1A, SNX27, SPAG4, DYNLT2B, CYB5B, TBX3, NLRX1, FSIP1, GK2, NAE1, SYTL4, ITK, CRAT, RPS6KA2, PRKCB, CLYBL, TOM1L2, MAP3K20, TTC23, PLEKHA7, MAU2, MS4A6A, ZMYM1, PPP1R9B, NPEPL1, KLF12, PYROXD2, CARD9, FAM81A, TERF1, ROPN1L, IL11RA, ARNT2, CCR7, ANKH, IPO9, SMYD2, ACIN1, CFAP57, SNW1, FYCO1, KCNJ4, TBC1D19, TASP1, SSX2IP, TIGD6, ZDHHC11, PDZD8, MVB12B, ADAM11, LIMA1, CPEB4, FAM20C, SUSD1, PPP2R3A, TMEM43, CAMKK1, HSF4, RECQL5, ETFA, ADAR, DGAT1, COL5A1, TTC21A, SERPINB8, PFKFB2, BEND6, ATP5PB, EWSR1, DHX16, DHX8, PLAUR, WDR73, C12orf42, ZNF420, COL8A1, GJC2, RALY, GREB1, EDEM2, HMGN4, RNF13, CACNA1B, C1QTNF1, NDUFB1, TMEM207, CMC1, MRPL28, TEX35, CDR2, CRYL1, UST, TAOK2, ROR2, LRRC41, CLIP1, PRTFDC1, S100A4, DNAJC4, ATL2, TMEM89, GJC1, ITPKB, H2AC15, RNPS1, ZNF319, CFAP47, NCOA3, USP13, FBXL12, DHRSX, MED14, TULP4, CNTROB, UPK3A, NDUFAF3, TUSC1, SPR, DENND2D, DPP6, PRAF2

Column: pone.0016819.s007.xls-Table_S5-Unnamed_5
Caption: each mutant are presented in table S1, S2 and S3 for cDCs and S4, **S5**  Genes uniquely upregulated in infected pDC after infection with NYVAC-C-KC-ΔB19R.(XLS)  Click here for additional data file
Genes (136): PEF1, GBP3, ZNF764, LAMB2, RAB33A, EIF2S1, PWP1, GFRA1, SLAIN1, CNR2, COLEC11, BRD2, SEC24B, ITGB8, SERPINI2, OR2B2, TBC1D16, KLHDC7A, PHF1, CYP2W1, GPATCH11, GALR2, ZBED8, CABP7, SMARCB1, LEPROTL1, MCTP1, PPIL2, OR2A5, KLF6, UNC5CL, CA11, RABL6, TIMD4, S100A12, CXCL14, GINS3, BCL2L12, SLC4A8, CEBPZ, IFI27L2, SFT2D1, ELOVL4, TCEA3, DDX46, CYBA, FBXO42, ST6GAL1, ADAD2, SLX4, EIF4E2, FBLN7, TRIM2, CDIN1, ANKRD26, DIO2, PLCG1, TTC3, NTRK3, HOXC13, IFT43, MAPK14, UXT, CUL1, NLRP4, CLDN23, LIAS, NIN, AXIN2, LILRB5, ARL2BP, PLBD2, PCBP4, NSG2, GDE1, C1QTNF6, ANG, GATM, SLC35E3, SENP3, LPXN, RTN4, UBE2Z, H2AC4, SIK3, DESI1, USP7, SLC23A1, ERCC3, HYLS1, GSTO2, EEFSEC, PPP5C, PLP2, MALSU1, CMTM7, ABTB2, CALR, OR4C13, CD33, CDC14B, ACAP3, NECTIN1, TBCC, SUMO3, SRCAP, METTL15, THEMIS2, P2RX1, VSTM4, SLC67A2, PRRT2, PPP2R3B, PPM1B, RBKS, CAPN5, FRAT1, SAP18, LARS1, CUZD1, DYNLT2B, LRRC1, SCD5, SAMD4B, CDC40, TPCN1, GNB1, FIRRM, ZSCAN25, ELL, H2AC17, PLPP1, ORC4, EXT2, NINJ2, GARIN5A

Column: pone.0016819.s007.xls-Table_S5-Unnamed_7
Caption: each mutant are presented in table S1, S2 and S3 for cDCs and S4, **S5**  Genes uniquely upregulated in infected pDC after infection with NYVAC-C-KC-ΔB19R.(XLS)  Click here for additional data file
Genes (133): YPEL1, ANKHD1-EIF4EBP3, PRKACB, SOS1, SRSF8, VRK3, KCNK3, CLIC5, CEP20, MSANTD4, TARS2, BARX1, PRRT3, GPR101, IGHMBP2, PIGM, RHOA, LONP1, PNMA3, DNAAF19, CALM1, MAS1, RBM23, SFXN2, IL36R, ZNF513, OR2A2, SUSD3, GPRC5C, FLACC1, FZD5, TMTC4, PSMG1, SLC35A2, NAT14, ZNF347, ELL3, ARHGAP24, EBF1, MED18, ACADS, MXRA7, PLP1, SYNGR2, H2BC5, CNPY4, CHMP4B, LTBP1, PPP1R14A, TAX1BP1, KRT5, CIAO2A, WDR64, PPP1R14D, HLTF, OXER1, PIP4K2C, SIRT5, SYT4, OR1L6, CCDC88B, OLFML2A, USP53, MTA3, SULT1C4, PPP2R5C, HOPX, CPLX1, FOXP3, FKBP5, SOX30, GLCCI1, ARF1, TNFRSF17, SPOP, WDR24, CSNK1A1, WNT5A, GRINA, ZCCHC3, PPRC1, DIP2A, MCUB, HUWE1, USB1, TRIM9, ZNF3, NFAM1, TSPAN3, KCTD15, DGKD, NINL, ZNF202, DIPK2A, ZNF530, AHNAK, C17orf75, ANKMY2, JPH2, FBN1, DCTD, DBF4, MARF1, ERH, ACOT4, CORO7, BTG2, CD36, HMOX1, ZNF628, RAB19, PNMA8A, ENTPD1, NCOA5, TMEM38A, UBE2NL, SSR2, KRT24, SERTM1, HMGCS1, RNASE4, ARL5A, SPINT2, MSMB, EMP3, MID1, WNT7A, PRKAB2, SFI1, SPHK1, H2AC6, TRIM14, NUDT17

Column: pone.0016819.s007.xls-Table_S5-Unnamed_9
Caption: each mutant are presented in table S1, S2 and S3 for cDCs and S4, **S5**  Genes uniquely upregulated in infected pDC after infection with NYVAC-C-KC-ΔB19R.(XLS)  Click here for additional data file
Genes (49): DDX54, UBAP2L, CALML4, AEBP2, CCDC134, RORA, SLC25A10, ZNF76, TOR4A, ARL11, RHBDD3, DNHD1, SMCP, SHTN1, RDH16, TCAP, COMMD9, ANAPC4, AKIRIN1, KIF14, TNFRSF9, PCNT, CCAR2, THBS3, EEF1A1, THOC7, ATP5MC2, S100A13, CDK6, CACFD1, KIF23, NINJ1, KCNJ10, POU5F2, TRIM41, SLC6A8, SNX8, CYP26B1, RASSF5, BAK1, ABAT, COPA, HEXB, TMEM161B, SERINC3, AMER2, CBR4, GNG2, FHL1

Column: pone.0016819.s009.xls-common_venn_3G-Unnamed_1
Caption: pDCs. A list of all common genes between all three mutants is represented in **table S7**  Common genes significantly up- or downregulated in DCs infected with either NYVAC-C-ΔB19R, NYVAC-C-KC or NYVAC-C-KC-ΔB19R.(XLS)  Click here for additional data file
Genes (57): RENBP, ZNF804A, SPRY3, GORASP2, SNRPB, MGAT4A, ATF3, ZIC2, ZNF347, MAST2, ICAM1, CLCN3, CYFIP1, ZC3H12A, RSF1, DLG5, DUSP8, ADK, IL6, RIC8B, NEUROG2, UAP1L1, CDC14B, PARP10, HCAR2, BPGM, SDS, LY9, GNG13, TNFRSF10D, ACSS2, HCAR3, XK, ACO1, SFT2D3, BST2, FAM91A1, TAPBP, SMO, CYP1A1, CYB5D1, ARL4A, DUSP10, AKAP12, PKIG, SCAMP3, DPYD, ITGA1, TYW2, EPC1, USP37, CALCA, CETN2, HIPK3, FOSL1, IWS1, TNFAIP3

Column: pone.0016819.s009.xls-common_venn_3G-Unnamed_3
Genes (55): NFIL3, UBL7, SWSAP1, DERL3, KCTD5, PRDX5, POP5, DKK4, TEF, CCM2, UBE2J1, CDK2AP2, STX11, TPH1, MLEC, INKA1, AKR7A2, RTKN, PLK3, CLDND1, TMEM53, PIM3, MYLIP, ZNF24, RGS1, PCDHGC3, C4BPB, DUSP5, ZFPM1, TRIM68, ZNF442, DCANP1, FHL3, PZP, PPP1R10, ZNF556, XRCC3, DDIT4, IFT56, NRIP1, ZNF277, EFR3A, SENP5, GAB2, RGS19, SYTL3, CTSC, AKR7L, SLC1A5, NHERF1, NAPA, SERPINB1, REEP6, GPD1L, TGFBI

Column: pone.0016819.s009.xls-common_venn_3G-Unnamed_5
Genes (58): MTAP, SLC16A9, SEMA7A, RASGRP3, SLC2A3, RAB9A, H4C1, RNFT2, CARMIL2, RGS10, SETD6, RORB, PKLR, SAR1B, SNRPA, RALGAPB, CDCA3, TBC1D17, VHL, FOXA1, GATD3, UBL7, RFC4, LACTB, GPX1, SEC61A2, SLC29A1, RCSD1, GNG7, SCAMP5, AFAP1L2, TMEM95, PLCL2, LYSMD2, OSBPL3, SLC45A3, COLGALT1, OSBPL7, ZNF30, KYNU, FAM117B, AJAP1, CHST14, THEM6, TGFBR2, KCNH2, MIDEAS, RNF213, TENT4A, PREB, CBX8, ICA1L, UFSP1, PDXP, ZFP14, GTPBP3, ATP5F1A, XK

Column: pone.0016819.s009.xls-common_venn_3G-Unnamed_7
Genes (21): SIN3A, PDE4B, THAP11, ASCC3, PPP2R5D, CCDC124, TGFBR3, STAT4, ZNF789, CDK17, BRI3BP, MGST2, SRSF1, RPS6KA2, NR4A3, NT5C, ICAM1, CD44, TUBA1B, GRIN1, SMCO4

Column: pone.0016819.s008.xls-Table_S6-Unnamed_1
Caption: are presented in table S1, S2 and S3 for cDCs and S4, S5 and **S6**  Genes uniquely upregulated in infected pDC after infection with NYVAC-C-ΔB19R.(XLS)  Click here for additional data file
Genes (283): UPF3A, ALG10B, ABR, STAC3, AP4B1, POLR2L, SCYL3, TIMCC, SDHB, ARRDC2, NRBP1, NSFL1C, DAG1, TCF3, CBX7, GOT1, GARRE1, PHLDA3, RGL1, DKC1, ARPP21, MCOLN2, IRF7, MEX3B, ACVR2B, XPNPEP1, SMC6, NSUN3, BRWD1, ACTR5, LAMP2, MRPS26, GALNT18, REPIN1, NAGPA, RALB, CHAF1A, PNOC, OAS2, LIN7B, SLC43A3, TCEAL8, RP2, SRPK2, USP15, P3H1, ATF5, ELF4, CWF19L2, EXOC6, FAM234B, PTPA, NME3, CLN3, SLC35E2B, SERPING1, MYO9B, DHTKD1, PTPRE, HDHD5, TRIM36, OPN3, LRRC47, SAE1, XXYLT1, ABHD5, FAU, OAS1, SGIP1, TRIM27, DIP2C, FADS1, PINK1, POLG2, DCAF6, CCND3, FHOD1, ATG16L2, TAB3, ERLIN2, RDH13, CUL2, C19orf12, RGCC, USP25, PUS1, PPAT, GSDMD, B4GALT4, DAGLB, MYH11, TCEANC2, SPRTN, ANGEL1, TMEM51, SQOR, FLVCR1, ZWINT, SLC35A3, ZMYND8, LIN37, PARVB, ZSCAN31, C2CD2, CHKA, GALNT10, INTS6, IGFBP4, NR2F6, CASK, PPM1M, ZC3HAV1, LPAR2, KPNA5, PHKG2, OASL, ELK4, FAM156A, CCDC34, TESK2, RSAD2, IFNA21, DUSP23, ZC3H12A, MDP1, TRIM34, NELFCD, UBE4B, CCNC, MTRFR, DNAJA3, PARD6A, MRPS21, NUP85, INTS4, DMXL1, CSNK1G3, IFITM2, MLKL, STAU1, CDC42EP2, RPL27, EIF3I, TNFRSF6B, DNAJC3, TOB1, HCFC2, KHDRBS2, QDPR, HSPA1L, MEX3C, NCOA1, NUP205, ATXN7L2, APC2, PEX5, ZNF573, RNF138, SKP2, USP39, DOLPP1, BRPF3, PAQR4, ERP27, DNMT3A, CUL7, DNAJA1, ID1, C1orf53, ODAD1, MTMR14, PXMP4, SLC20A1, NDC80, IFNA5, RNF44, CD53, DENND4C, AARS1, TTLL12, DRAM1, ATP11C, PLAU, ISG20, EFNA4, LRP10, PDXK, PIK3AP1, WDR54, SAMM50, DENND6B, UBXN6, CHAF1B, BEND5, TSEN54, FCHO1, SPNS3, FUT3, ACAA2, IL15RA, HSBP1, UNC119, HAPLN3, SYF2, OSBPL2, HNRNPAB, UQCRQ, IQSEC2, VASN, SMAD5, ECH1, SPATA7, TRNT1, UTRN, STK3, DNAH17, TRPC6, UBA6, POGLUT3, IRF2BP2, RGS10, IL12A, CPAP, CLEC2D, APMAP, SLC25A19, RITA1, FAM53A, CCDC62, TXNDC17, MBNL2, EXOSC5, SOBP, EGLN3, PCMT1, COX6C, SLC18B1, SRM, ELK1, AAMP, CPNE2, CTRL, RNF168, TSEN34, IFIT3, CKB, SIRT4, POPDC2, TMUB2, TRMT2A, SLC41A1, TMEM101, SLC25A11, ANKRD16, BAZ1A, USPL1, STK24, TRIM56, CITED2, LRATD2, PPOX, COX19, ZNF207, LCP1, RNF181, HNRNPF, ARID3A, CEACAM1, ABCF2, ADGRG5, NOA1, RBBP6, PPP1R15A, C1GALT1, COX4I1, HILPDA, CSE1L, BLCAP, ARHGAP9, SFT2D2, MLYCD, UPK1A, CRAMP1
